Gene lists read by software from the paper's tables and supplementary files (Rummagene). Names were converted to human gene symbols, whatever the organism studied; row order is not kept.

Genes (8): SLC16A10, SLC16A2, SLC3A2, SLC7A11, SLC7A5, SLC7A8, SLCO1A2, SLCO1C1
Column: 1756-6614-4-S1-S7.nxml--Gene
Caption: in the brain that MCT8 expression in neurons is essential for neuronal uptake of T3[**1**]  Tissue distribution of TH transporters from the MCT (MCT8 and MCT10), OATP (OATP1C1, OATP1A2, OATP1A4), and LAT (LAT1 and LAT2) family and of the xCT transporter and the escort protein 4F2hcMCT8MCT10OATP1C1OATP1A2OATP1A4LAT1LAT2xCTEscort protein4F2hc (CD98)

Genes (6): LAT2, SLC16A10, SLC16A2, SLC7A11, SLCO1A2, SLCO1C1
Column: 1756-6614-4-S1-S7.nxml--Protein

Paper: PMC3155113
